Paper: PMC7730976
Gene lists read by software from the paper's tables and supplementary files (Rummagene). Names were converted to human gene symbols, whatever the organism studied; row order is not kept.

Column: ijms-21-09303.nxml--Abbreviation
Caption: 34 constitutional conditions enabled the use of the EpiSign analysis in clinical diagnostics [35] (**Table 1**)  List of neurodevelopmental syndromes with a detected episignatureATRXKAT6ACHD8BAFopathy601358TET3SMARCA2PHF6DNMT1CHD7Chr16p11.2delEEDNIPBL, RAD21, SMC3, SMC1AChr21 trisomyKMT2BCHD2SRCAPKAT6BADNPChr5q35-qter duplication involving NSD1DNMT3B, ZBTB24, CDCA7, HELLSFAM50AKMT2D, KDM6AEHMT1KANSL1SETD5KMT5BBRWD3ZNF711KDM5CUBE2ASMSSHANK3HIST1H1ECREBBP, EP300SETD1BNSD1DNMT3AEZH2KMT2AChr7q11.23 duplicationChr7q11.23 deletionChr4p16.3 deletion
Genes (27): SRCAP, KMT2A, PHF6, DNMT3A, EED, BRWD3, UBE2A, KDM5C, ATRX, SETD1B, CHD8, SETD5, NSD2, KAT6B, KANSL1, EZH2, ZNF711, CREBBP, KMT2B, KAT6A, KMT5B, DNMT1, CHD2, SMS, TET3, FAM50A, H1-4
